Paper: PMC12154272
Source: Rummagene, which extracts columns of genes from supplementary tables. Genes are given as human symbols even where the study used another organism, and not in the table's order.

Column: ijms-26-05313.nxml-Table_1-Unnamed_0
Genes (9): ATM BARD1 MLH1 MSH6 MUTYH PMS2 RAD50 RAD51C RAD51D
